Paper: PMC6219754
Source: Rummagene, which extracts columns of genes from supplementary tables. Genes are given as human symbols even where the study used another organism, and not in the table's order.

Column: v1.xml-Table_1-Gene_Symbol
Genes (7): SLC15A4 IL18 IRF6 ADAMTSL3 CEP89 INTS12 CEP72
